Paper: PMC10119163
Source: Rummagene, which extracts columns of genes from supplementary tables. Genes are given as human symbols even where the study used another organism, and not in the table's order.

Column: 41598_2023_33031_MOESM1_ESM.docx-1-Genes_of_the_NGS_Panel
Caption: XT automated immunostainer. Protocol and antibodies are detailed in Suppl. Methods and Suppl. Table **S1**  Supplementary Tables
Genes (45): ITPKB BCOR ARID1A CIITA BTK TRAF2 XPO1 TET2 CXCR4 MYD88 MFHAS1 MEF2B CD79A CD58 CDKN2A CCND1 BCL2 CDKN2B FBXW7 STAT3 PLCG2 PRDM1 TCF3 TNFAIP3 IRF4 GNA13 PIM1 ID3 FOXO1 STAT6 EP300 PTPRD BRAF NOTCH2 CREBBP EZH2 KLF2 TRAF3 SF3B1 IDH2 RHOA CARD11 NOTCH1 SOCS1 BIRC3

Column: 41598_2023_33031_MOESM1_ESM.docx-2-gene
Caption: XT automated immunostainer. Protocol and antibodies are detailed in Suppl. Methods and Suppl. Table **S1**  Supplementary Tables
Genes (17): CARD11 CIITA RHOA TNFAIP3 ITPKB NOTCH2 PLCG2 DNMT3A NOTCH1 SOCS1 CREBBP ARID1A EP300 KMT2D GNA13 TET2 FBXW7
